Paper: PMC8732347 (part 2 of 2)
Source: Rummagene, which extracts columns of genes from supplementary tables. Genes are given as human symbols even where the study used another organism, and not in the table's order.

Column: MOL2-16-219-s002.xlsx-U87-upregulated-external_gene_name; MOL2-16-219-s002.xlsx-U87-upregulated-hgnc_symbol
Genes (618): MLC1, IYD, NR5A2, RENBP, CXCL1, CLEC4M, ASS1, PCDHA1, CXCL2, IGFL3, CP, MAGEA12, PCDHB3, MEOX1, IL33R, SPOCK2, BST2, AKR1B15, MX2, TMEM140, SLIT3, CES4A, GARIN1B, GABRR2, CHRM3, BTG2, C5AR2, GRM2, MAGEC3, NCKAP1L, FMR1NB, MDGA2, EPHA3, LBP, RGS6, EFEMP1, ABCA8, IL22RA1, PCDHGA4, SAMD5, ZNF585B, ADGRD1, DCDC2C, PCDHB16, ZNF608, DOCK8, ZNF208, CALML6, NOD2, SRD5A2, ENTPD1, RARRES2, FBXO40, CDK18, HEPHL1, IL2RB, GLDN, EDN1, SPANXD, RSPO3, ANXA8, FLRT3, ANKRD1, SNCAIP, ST3GAL5, SYTL5, H4C5, NIPAL4, CADM3, GRIP2, C11orf96, PCDH1, DDIT4L, TMEM178A, BTNL8, MYO15A, ACSM5, CXCL5, FEZ1, NR4A3, DOK3, STMN4, TTC34, DIO2, ANGPTL4, ZNF630, DCN, LCE3D, MAGEA11, TIE1, SLC43A2, KRTAP3-2, SLC2A5, ATP8B4, TTC29, IL20RB, TAS1R3, GJA5, LOXL4, MMP1, EPPK1, TMEM190, IL33, EFCAB12, MAGEC2, CCDC160, SMIM10L2B, SERINC2, MUC15, CLEC19A, ARL14, PSG9, AMY2B, NOVA2, UNC13A, ZNF578, BCAS1, MAPT, ACVRL1, PDE1A, UGT1A9, ZNF426, CPZ, ARSH, COL20A1, FILIP1L, LRRC55, RASL10A, CNTNAP2, PLAAT4, SLC6A3, RBFOX3, PAEP, HCAR3, PCDH12, NRXN1, MUC20, MAPK13, PIK3R5, MYCBPAP, TLR4, VCX3B, CYP1A1, ZC3H11D, MACC1, OR51B5, RNF224, KPRP, GRIN2A, S100A9, ZNF613, P2RY8, AKR1C8, SDR42E1, ZNF841, FBP2, ANXA8L1, IL1B, TMPRSS11F, PRKCG, VCX, ZNF441, IL34, CHL1, TRPC5OS, CT45A10, CFAP99, COL22A1, PIK3IP1, DAZL, SCARF1, SSUH2, TUBAL3, GBP4, UGT1A10, IL7R, TNIP3, TMC5, ZBTB7C, XKR3, UNC13D, SLC12A7, HYDIN, COLEC10, ADA2, KIF26A, ECHDC2, IL12RB1, CEACAM19, ABAT, SH3TC1, SORCS1, FBXW10, PCDHB15, ARL10, GLB1L2, ATP1A2, ZDHHC11B, CCDC69, MEGF10, ITGAD, APOL3, ADAMDEC1, BMP2, TNFRSF14, DHRS2, IDO1, HGFAC, ZNF420, PLD5, ICAM4, SLITRK6, JPH2, ALDH3A1, ISLR, PRSS38, SGPP2, H2BC18, NAP1L2, NTRK3, ABCA12, VCAM1, TMEM119, ANO3, GIPC3, LRRC66, KCNA10, SLC25A34, EDNRB, RPTN, PXDN, FGF18, RSAD2, TMEM132A, ZG16B, CYFIP2, C3, COL5A3, SAGE1, KIAA0319, CNTN1, MYCT1, PCDHB6, ELN, SAMD11, LPIN3, ZNF432, SAA1, CTSS, SAA2, CD300LB, PDE1C, EPHB1, GDF9, CXCL3, AKAP6, CCL5, H4C8, ANO9, LCN2, DLX3, CMYA5, TREM1, SLC22A14, PLXNA4, RASSF6, ATRNL1, FAM3B, ZNF648, INPP5D, WNT9A, LDLRAD4, COLQ, OSCAR, NRAP, USP43, ABLIM2, DEFB1, UPB1, NRCAM, ZNF300, CSF2, SOST, UGT2B7, FBXW10B, CSMD3, LCP2, ICAM2, GABRB2, ABCC3, CNTNAP4, SACK1B, PGBD5, TMEM229B, GPR84, BEX2, ZFHX2, UGT1A1, SFRP4, FRMD3, BIRC3, OLAH, HAS1, OLFM1, CD300C, MYO16, ERVV-2, CTNNA2, CYSRT1, PLEKHA6, AADAC, FMO3, ZNF154, PARM1, INHBA, ARG1, ANKDD1B, HR, GPR37L1, MAF, OR51B4, NLRP5, PKP2, TRPM2, MASP1, ZNF469, LRRC2, RAP1GAP, C11orf21, ADAMTS2, ZSWIM5, SMPX, FTCD, FBXO2, CLDN1, PROM2, MROH9, C16orf54, GLRA3, SCARA5, JAK3, MMP12, SNX20, SPINK1, TMC1, KLKB1, TRAF1, GABRG1, NXN, TNFSF14, AMTN, PLCH2, SPTB, PI3, MMP3, LHX8, FGF7, NXF3, KCNN3, ZNF536, RNF17, PTGS1, GIPR, TNFSF15, TNFSF18, NRXN3, GLT1D1, PCDH17, WHRN, ZNF560, ALS2CL, CDH12, ZNF280A, RTL3, MOV10L1, CNBD1, CSAG1, PCDHGB3, PLA2G2D, ITGAM, CES3, NEBL, APOL1, UGT1A7, GLB1L3, SHOC1, NECAB1, AVIL, AQP1, SPRR2D, ARHGAP36, SLC44A5, CCL20, PLP1, SYT9, GPRC5B, ZNF491, MMP7, FDCSP, SATL1, GJB5, EFNA2, CES1, PEX5L, ADCYAP1R1, ICAM1, TVP23A, PTPRF, IL6, GLP2R, ABCA6, NXPE2, CXCL8, AK7, OR1J4, MEI1, LBH, IL24, TRANK1, AFAP1L1, TEX13C, STAT5A, ATG9B, HIF3A, SLC6A7, CPAMD8, PRKCZ, HORMAD1, GDA, ALK, TNFRSF10C, OBSCN, GPR78, IFI27, SPRY1, PLA2G4C, AOC3, SLAMF8, STRA6, CACNA1E, LRRC32, ZNF354B, KSR2, SLC6A1, KCNJ6, PASD1, DLX4, CCDC197, ARHGEF16, ALOX5AP, PRR9, CA10, ZNF599, LY6D, H2BC21, HAVCR2, KCNH5, PCDHB10, SLC52A3, SLC1A2, GOLGA7B, HTRA3, BMP7, KRTAP20-2, TCIM, GPRC5C, MROH2A, ZNF600, FCAMR, ADRB2, TACR1, TNXB, WDFY4, SOX30, HCAR2, OLFML1, NCKAP5, COL4A4, ADGRE1, MUC19, MAGEC1, MYRF, LGR5, SHANK2, ZNF433, SLC15A3, UGT2A3, DUXA, SYT12, C1QTNF1, SLC8A2, ABCA13, TNFRSF10A, TUBA3C, XAGE2, NEURL3, AFAP1L2, SH2D1A, SPATA25, CASP5, BMF, LRP2, THRB, KLF8, FAT2, L1CAM, VIP, TCERG1L, NAT2, KCNQ3, BNIPL, ESM1, NAA11, IL32, IL36RN, SCN1A, ADAMTS14, FCRLA, SH2D3C, IL16, PLXND1, IL36G, DNAH17, RASGRP3, ST8SIA5, MOBP, IGSF9B, C5AR1, NYAP2, YPEL4, CYB5R2, GBA3, F3, CLEC18B, ARSG, CRYAB, SPATA31D1, FCGBP, TIMP3, RANBP17, ZNF354A, ZNF14, CALB2, PCDHB11, PAGE5, RRAD, ZNF28, DYSF, CYP2S1, UGT1A8, HTR2C, PSG6, SYNE4, PTK6, CCL3, B3GAT2, MRGPRX3, RYR1, RORC, SALL4, SLC9A9, LAPTM5, EBI3, SLC14A1, TG, PCDHB2, SLCO2B1, TRABD2B, FBLN2, LYPD3, SLC16A6, MGAM, PCDHGB1, BCL2A1, NEB, NATD1, LTF, IMPG2, HTR1D, MN1, TSPAN2, SLITRK1, UNC5C, SHROOM4, TRIM54, CCL2, VWF, BGN, TNFAIP2, TRIM29, PPFIBP2, CPA6, ALPK3, DCT, CLIC3, PDK4, LVRN, CYP4F11, SLC6A13, CATSPERG, DCAF8L1, BMP6, MTUS1, CACNA1G, TSPAN32, ASB2, ZNF331, MMP10, FRMD1, TSPAN8, RYR2, PRR29, DCSTAMP, ARHGAP44, HSPB3, CD1D, SPTBN5, RFPL4AL1

Column: MOL2-16-219-s002.xlsx-U87-upregulated-Ensembl_gene_id
Genes (627): GDA, RPTN, TNFRSF10A, KRTAP20-2, VWF, MARCHF1, BNIPL, AFAP1L2, ARHGAP36, RTL3, RNF224, FRMD3, DDIT4L, TSPAN8, IYD, PLP1, ALK, SLC25A34, SCARF1, CDK18, ABCA12, GABRR2, MAPK13, DLX4, MN1, ADCYAP1R1, SALL4, ARHGEF16, RSPO3, TTC34, HTRA3, TNFRSF10C, IL33R, RFPL4AL1, OSCAR, LRP2, SLC6A3, PRR9, GLDN, CD1D, CES4A, CLDN1, C1QTNF1, SHROOM4, JAK3, OLFML1, IL6, ZNF28, CACNA1G, VCX, TMC1, CMYA5, GPR37L1, NCKAP1L, KRTAP3-2, YPEL4, ISLR, UGT1A9, NXN, PCDHB10, IL36RN, AMY2B, RAP1GAP, UNC5C, SAMD11, MOBP, TMEM132A, FCAMR, LOC400499, ANXA8, KIF26A, IL1B, TNFAIP2, ANKRD1, BMP7, ZNF441, ATP1A2, PCDHB11, ZNF331, ECHDC2, FAT2, CALB2, SOST, SLC16A6, AMTN, HTR1D, CSF2, ATP8B4, MMP12, IL33, MROH2A, ICAM4, KSR2, PIK3IP1, SPINK1, PTPRF, HR, HCAR2, HORMAD1, LOXL4, PDE4C, MX2, RRAD, MGAM, OR7C1, PRKCZ, PLA2G2D, OR51B4, PCDHGB3, FRMD1, FBP2, LY6D, H4C8, ESM1, SLC8A2, NR5A2, ZNF426, SAMD5, TUBA3C, ARSG, HIF3A, SNX20, LTF, EPHB1, ADA2, ADAMTS2, COLQ, LBH, EPHA3, NXPE2, DYSF, TRIM29, SAA2, PROM2, ZNF578, IL12RB1, TRIM54, IL22RA1, GJB5, ST3GAL5, UGT1A8, GIPC3, MYCT1, MUC19, ZNF630, PCDHB3, SYTL5, SPATA25, CCL2, UGT2A3, COL5A3, CXCL8, CYB5R2, SRD5A2, INPP5D, FTCD, RBFOX3, PLCH2, IL2RB, GBA3, JPH2, L1CAM, FCRLA, CXCL3, C11orf21, HTR2C, MLC1, S100A9, ZFHX2, PLD5, FILIP1L, PIK3R5, AOC3, RASL10A, NRXN1, ZNF208, TIMP3, RYR2, NXF3, RARRES2, NOD2, CT45A10, FMO3, CYP1A1, PTK6, PCDHB16, ADGRD1, DAZL, SLC6A7, CNBD1, BMF, ZNF280A, NAP1L2, CLEC4M, TMEM229B, FGF18, MAPT, ZNF600, USP43, PCDH1, GARIN1B, RNF17, BCAS1, CPAMD8, NATD1, MTUS1, PDK4, ABLIM2, CD300C, EFCAB12, DOK3, CADM3, PASD1, XKR3, F3, LHX8, TMEM140, APOL3, PTGS1, TMEM190, TSPAN2, GLB1L2, SMPX, RASSF6, PLEKHA6, NCKAP5, SYT12, H2BC21, ZSWIM5, SDR42E1, AFAP1L1, FAM3B, LOC122539214, ZNF599, ZNF560, ZNF432, LRRC32, ASB2, DCDC2C, BCL2A1, CCDC69, MMP3, IL34, ARHGAP44, SLCO2B1, ABCA6, ZC3H11D, ZNF354A, SLC14A1, MOV10L1, NAA11, PCDHGA4, BEX2, CSMD3, CHRM3, CNTNAP2, H4C5, C3, SPANXD, SOX30, ELN, TNFRSF14, FEZ1, KCNA10, PKP2, MUC15, NEB, LRRC66, SMIM10L2B, GABRB2, ARG1, MDGA2, EFEMP1, TUBAL3, RYR1, DOCK8, SGPP2, FMR1NB, LYPD3, BIRC3, AKR1B15, MYO15A, PDE1A, SPTBN5, BMP2, MEI1, TAS1R3, AKAP6, NECAB1, TLR4, HEPHL1, ANXA8L1, ICAM1, MACC1, SH3TC1, SLC6A1, SYT9, ERVV-2, IL20RB, BGN, SLAMF8, SLC43A2, LGR5, LAPTM5, IFI27, CD300LB, MEGF10, CCDC197, IL16, DCSTAMP, CXCL5, GRIN2A, ADGRE1, SERINC2, FBLN2, SATL1, ZNF420, CYFIP2, TREM1, FCGBP, WHRN, ZNF841, MYRF, ZNF300, MRGPRX3, MAGEC1, RASGRP3, VCX3B, ASS1, CXCL1, MMP1, CPZ, WNT9A, ZNF154, AQP1, IL36G, P2RY8, ARL10, AVIL, SH2D3C, TMEM178A, CTNNA2, PLXND1, KCNN3, CPA6, TRAF1, SYNE4, IGFL3, PCDHB15, LPIN3, DCN, ABAT, GLB1L3, ACVRL1, KLKB1, ANGPTL4, C16orf54, LRRC55, ACSM5, TRPM2, UGT2B7, PI3, PXDN, ADAMTS14, ABCA8, SAGE1, OLFM1, ABCC3, UNC13A, STAT5A, TMPRSS11F, HAS1, ALOX5AP, FBXW10B, MAGEA11, ITGAM, ANO9, CES1, CCL20, CATSPERG, ZNF469, DEFB1, OR51B5, HAVCR2, PPFIBP2, AKR1C8, KPRP, MROH9, VCAM1, CSAG1, DUXA, ALS2CL, SLC9A9, UNC13D, DIO2, KLF8, NAT2, SNCAIP, TNXB, PCDHA1, TNFSF14, COL22A1, CCL5, TNFSF15, GIPR, PCDH12, GLRA3, NLRP5, PSG6, INHBA, SLC52A3, ARL14, DCAF8L1, EPPK1, PCDHGB1, IGSF9B, PLA2G4C, APOL1, CTSS, CASP5, TCERG1L, DCT, CCDC160, ABCA13, LRRC2, GJA5, SCN1A, ZNF491, CES3, NTRK3, OBSCN, PGBD5, FBXW10, CYP4F11, NEURL3, SPATA31D1, UGT1A10, SLC15A3, ADRB2, GPR84, MMP10, ZNF648, CLEC19A, CLIC3, SPRY1, FBXO2, BST2, ATG9B, ZNF585B, TMC5, SSUH2, GPRC5C, OLAH, IL24, FDCSP, RGS6, ANO3, MASP1, MAGEC2, LDLRAD4, TG, GPR78, ZNF433, LCP2, TIE1, STYXL2, ICAM2, COL4A4, ENTPD1, SPTB, TTC29, CFAP99, SAA1, COL20A1, BTNL8, MMP7, NIPAL4, MUC20, KCNH5, PEX5L, KIAA0319, AADAC, THRB, SPOCK2, IL32, RANBP17, TRABD2B, ATRNL1, GOLGA7B, GABRG1, ZNF608, FGF7, ALPK3, TRPC5OS, CHL1, TVP23A, UGT1A7, NRCAM, CA10, PCDHB6, CACNA1E, PSG9, TNIP3, SCARA5, PCDH17, STRA6, NYAP2, SLC1A2, MYCBPAP, HGFAC, C11orf96, ALDH3A1, TRANK1, DNAH17, SACK1B, IMPG2, SLITRK1, IL7R, TCIM, GPRC5B, MAGEC3, PRSS38, LVRN, B3GAT2, TSPAN32, CYP2S1, SPNS2, LCE3D, CP, ZBTB7C, MEOX1, SHANK2, CCL3, HSPB3, SHOC1, KCNQ3, TNFSF18, GRIP2, MAGEA12, IDO1, HCAR3, GBP4, SLC44A5, SLC6A13, EBI3, RORC, PARM1, ST8SIA5, PAEP, LBP, C5AR1, SPRR2D, CRYAB, PDE1C, MYO16, ADAMDEC1, NOVA2, CDH12, CXCL2, NRXN3, HYDIN, CALML6, CNTN1, COLEC10, SLC12A7, ARSH, ITGAD, EDNRB, BMP6, H2BC7, CYSRT1, ZNF536, NEBL, SLIT3, STMN4, PLXNA4, SORCS1, TEX13C, SLC22A14, NR4A3, ZNF14, TACR1, ANKDD1B, H2BC8, PRKCG, ZNF354B, RENBP, FBXO40, GRM2, SLITRK6, LCN2, AK7, RSAD2, XAGE2, OR1J4, EFNA2, WDFY4, C5AR2, UPB1, NRAP, TMEM119, SH2D1A, UGT1A1, H2BC18, PCDHB2, ZG16B, CEACAM19, ZDHHC11B, KCNJ6, PAGE5, FLRT3, VIP, PRR29, PLAAT4, EDN1, SLC2A5, MAF, BTG2, ZNF613, CNTNAP4, GLP2R, GDF9, DHRS2, GLT1D1, SFRP4, CLEC18B, DLX3

Column: MOL2-16-219-s006.xlsx-Common_upregulated_genes-U87-external_gene_name; MOL2-16-219-s006.xlsx-Common_upregulated_genes-U87-hgnc_symbol; MOL2-16-219-s006.xlsx-Common_upregulated_genes-LNZ308-external_gene_name; MOL2-16-219-s006.xlsx-Common_upregulated_genes-LNZ308-hgnc_symbol
Caption: 151 upregulated genes common to both U87‐ and LNZ308‐resistant cells (Fig. 6D and Table **S2**)  Table S2. List of common genes between LNZ308 and U87 samples  Click here for additional data file
Genes (119): GRIP2, GIPR, ZNF208, NEURL3, KSR2, ABCA13, PCDHB16, TNFSF15, RTL3, DIO2, JPH2, LRRC2, CHRM3, SLC43A2, HGFAC, PCDHB6, MUC19, SYT12, SORCS1, ZNF300, SLITRK1, IMPG2, ANKRD1, APOL3, IL34, SLC16A6, BMP7, ESM1, CP, FLRT3, PCDHB3, TSPAN32, SCARF1, USP43, PCDHB15, NEB, MTUS1, VWF, ZNF630, PCDH17, NXN, ST3GAL5, SCN1A, SHROOM4, EDN1, ZNF491, ST8SIA5, PXDN, EFEMP1, TIMP3, EFCAB12, PCDHGB3, SPATA25, COLEC10, ECHDC2, CNTNAP4, ZNF441, SLCO2B1, ZNF331, ADRB2, TRPM2, KRTAP20-2, WDFY4, SPANXD, FEZ1, PCDHB2, SH3TC1, COLQ, ZNF578, ADAMTS14, SHOC1, FRMD3, LBH, RANBP17, ZNF560, CYP1A1, RASL10A, CACNA1E, MEGF10, CCL2, NTRK3, ALS2CL, MN1, PLXNA4, NRXN3, PDK4, MACC1, RASGRP3, ZNF420, IDO1, GLDN, ZNF608, CEACAM19, LRP2, UNC5C, SLC12A7, IL7R, SLC14A1, FBXW10B, PCDHB10, TMEM178A, TNXB, RYR2, UNC13A, NECAB1, BMF, PKP2, KIAA0319, PGBD5, CRYAB, BMP6, MUC20, PCDHB11, NRXN1, TSPAN2, ARSG, NRCAM, FILIP1L, DOK3

Column: MOL2-16-219-s006.xlsx-Common_upregulated_genes-U87-Ensembl_gene_id; MOL2-16-219-s006.xlsx-Common_upregulated_genes-LNZ308-Ensembl_gene_id
Caption: 151 upregulated genes common to both U87‐ and LNZ308‐resistant cells (Fig. 6D and Table **S2**)  Table S2. List of common genes between LNZ308 and U87 samples  Click here for additional data file
Genes (120): FLRT3, PXDN, VWF, COLEC10, RYR2, PCDHB3, CCL2, HGFAC, PCDHGB3, ANKRD1, TNXB, JPH2, TNFSF15, MEGF10, ZNF560, IL7R, EFEMP1, WDFY4, ADAMTS14, NRCAM, RASL10A, ALS2CL, CP, ADRB2, IDO1, SHROOM4, LBH, PCDHB2, ST8SIA5, SCN1A, GIPR, FRMD3, BMF, KIAA0319, PCDHB16, CYP1A1, SLITRK1, BMP7, CACNA1E, PKP2, KRTAP20-2, NECAB1, ZNF491, NRXN1, IL34, LRRC2, TSPAN2, TIMP3, PCDHB6, FEZ1, RTL3, NTRK3, ZNF300, TSPAN32, LRP2, PCDHB15, PLXNA4, ZNF630, PGBD5, PCDHB11, SORCS1, MTUS1, ZNF420, PCDHB10, TRPM2, ARSG, SH3TC1, SPATA25, BMP6, FBXW10B, GLDN, UNC5C, LOC122539214, ZNF578, ZNF608, GRIP2, SYT12, DOK3, EFCAB12, MN1, CEACAM19, SLCO2B1, DIO2, NEURL3, KSR2, ABCA13, CNTNAP4, SLC12A7, NEB, CRYAB, ECHDC2, MUC19, NRXN3, RASGRP3, SLC14A1, NXN, TMEM178A, ZNF208, MACC1, SLC43A2, SCARF1, IMPG2, APOL3, ZNF331, CHRM3, ZNF441, PDK4, PCDH17, EDN1, RANBP17, USP43, SPANXD, ST3GAL5, COLQ, SLC16A6, UNC13A, SHOC1, FILIP1L, MUC20, ESM1
